Gene lists read by software from the paper's tables and supplementary files (Rummagene). Names were converted to human gene symbols, whatever the organism studied; row order is not kept.

Genes (1420): AASS ABCA10 ABCA2 ABCA5 ABCC3 ABCC6 ABCD4 ABHD10 ABHD12 ABHD17A ABHD2 ABI2 ABI3BP ABLIM1 ACACA ACAP1 ACIN1 ACOT8 ACP1 ACTG2 ACVR1 ADAM15 ADAM28 ADAMTS17 ADAMTS9 ADAMTSL4 ADCY4 ADCY6 ADD3 ADHFE1 ADM ADPGK ADPRH AFMID AGAP3 AGBL3 AGL AGPAT3 AGPAT4 AGTR1 AGTRAP AHCYL2 AHI1 AIFM1 AIMP2 AKAP10 AKAP19 AKAP7 AKT1 ALDH1A3 ALDH1L1 ALG13 ALKBH3 ALS2CL AMZ2 ANAPC11 ANAPC5 ANK2 ANKLE2 ANKRD11 ANKRD49 ANKRD6 ANKRD65 ANKRD9 ANO1 ANO4 ANP32E ANXA11 ANXA6 AP1G2 AP2B1 AP3M2 APBB1 APBB3 APOBEC3F APOL1 APOL3 APOL4 APRT APTX ARFGAP2 ARHGAP27 ARHGAP28 ARHGEF25 ARHGEF28 ARHGEF3 ARHGEF4 ARHGEF9 ARID1B ARID5A ARID5B ARMC5 ARMCX4 ARMCX5 ARRDC1 ARVCF ASAP1 ASAP2 ASB8 ASS1 ASXL1 ASXL3 ATF3 ATF7 ATF7IP2 ATG12 ATG16L2 ATG4B ATL2 ATL3 ATMIN ATOX1 ATP11A ATP13A3 ATP2B1 ATP2C1 ATP6V0B ATP6V1C2 ATRIP ATXN1 ATXN2 ATXN2L ATXN3 AURKAIP1 B3GALNT1 B3GAT1 B4GALT2 B9D1 BABAM1 BAG5 BAIAP3 BAZ2A BBS9 BCAR1 BCAS3 BCAT1 BCAT2 BCL11A BCL2 BCL2L11 BCL2L12 BCL6 BCORL1 BCS1L BEX2 BIN1 BIN3 BLNK BLOC1S6 BLVRB BMF BMP1 BMPR1B BNC2 BNIPL BRD1 BRD8 BRD9 BRF1 BTN2A1 BTN2A2 C19orf25 C1QTNF3 C1orf116 C1orf159 C1orf54 C20orf96 C2orf76 C3orf18 C5orf63 C6orf132 CAB39 CACNA1G CACNA2D1 CACNB2 CACNB3 CACNB4 CACTIN CALCOCO1 CALCOCO2 CALM1 CALU CAMK2B CAP2 CAPN10 CAPRIN1 CAPS2 CARD8 CASP3 CATSPER2 CATSPERG CAV1 CBLB CBLC CBR4 CC2D2A CCDC106 CCDC112 CCDC136 CCDC138 CCDC14 CCDC154 CCDC24 CCDC66 CCDC74A CCDC74B CCDC85C CCDC90B CCDC92 CCK CCND3 CCNDBP1 CCNH CCNL1 CCNT2 CCSAP CCSER1 CD36 CD44 CD9 CDC14A CDC42BPA CDH26 CDK12 CDK16 CDK19 CDK2 CDK20 CDK5RAP2 CDYL CDYL2 CELF1 CENPP CENPV CEP57L1 CEP70 CERS5 CGGBP1 CGREF1 CHCHD10 CHD1L CHL1 CHLSN CHTF8 CIB2 CINP CIRBP CLCN5 CLDND1 CLEC2B CLEC2D CLEC7A CLIP3 CLK4 CLOCK CLTCL1 CMC2 CMTM3 CNEP1R1 CNIH1 CNN1 CNOT2 CNOT8 CNP COA1 COASY COBL COLGALT2 COPE COPS7B COPZ1 COQ10A COX5A COX6C COX7A2 CPA6 CPM CPNE1 CPNE2 CPNE4 CPSF7 CRADD CRELD1 CREM CSAD CSF1 CSGALNACT1 CSK CSPP1 CSRP1 CTBP1 CTDNEP1 CTIF CTNND1 CTTNBP2 CUL2 CUX1 CXCR6 CXorf38 CYB561D1 CYFIP1 CYFIP2 CYP2R1 CYP3A5 CYP4B1 CYP4F11 CYTH1 D2HGDH DAPK2 DAZAP2 DCAF8 DCAKD DCLK1 DCN DCTD DCTN2 DCTN3 DCTN6 DCUN1D5 DDB2 DDIT3 DDX19A DDX19B DDX39A DDX42 DDX55 DECR1 DECR2 DENND5A DFFB DGUOK DHRS12 DHRS4 DHRS4L2 DHTKD1 DHX30 DIABLO DIS3L2 DISC1 DLG1 DLG2 DLG4 DLK2 DLST DMKN DMPK DMTF1 DNAJA4 DNAJB5 DNAJC18 DNAJC24 DNAJC25 DNAJC6 DNASE1 DNASE1L1 DOCK8 DOK4 DPAGT1 DPP8 DRC8 DRG2 DSN1 DTNA DTX2 DTX3 DUOX1 DUOXA1 DUS1L DUS4L DUSP14 DUSP28 DUSP4 DYNC1I2 DYRK1B DYSF DZANK1 E2F3 ECE1 ECHDC2 EDF1 EDNRA EED EEF1A1 EEF1B2 EEF1D EFHC1 EFTUD2 EHBP1L1 EIF2AK2 EIF2B1 EIF3L EIF4G1 EIF5 ELF3 ELMO2 ELMOD3 ELN EMP2 ENDOV ENG ENO2 ENOSF1 ENPP3 EP400 EPB41L1 EPB41L3 EPN1 EPS8L1 EPS8L2 ERBB4 ERGIC1 ERLIN2 ERMAP ERRFI1 ESRRG ESYT2 EXD2 EXD3 EXOC7 EXOG EXOSC9 EYA1 FADS1 FADS3 FAH FAM107B FAM111A FAM114A2 FAM131A FAM149A FAM153A FAM177A1 FAM228B FAM3A FAM3D FAM53B FAR1 FARP2 FBF1 FBN2 FBP1 FBXL12 FBXL8 FBXO3 FBXO4 FCGRT FCHSD1 FDFT1 FDPS FDXR FES FGFR2 FGGY FICD FIGNL1 FKBP11 FLAD1 FLNB FMNL1 FN1 FNBP1 FNDC3A FNTA FOXJ3 FOXP2 FOXRED2 FSD1L GABARAP GABARAPL1 GAK GALK1 GAS6 GBP3 GCOM1 GEMIN4 GGA2 GGA3 GGCT GGT1 GLUL GLYCTK GLYR1 GMEB2 GMPPA GMPR2 GNG2 GNG5 GNPDA1 GOLGA8B GOSR1 GPHRA GPM6A GPRIN2 GPS1 GPSM1 GRAMD1C GREB1L GSDMB GSE1 GSS GTF2A2 GUK1 GULP1 GYG1 H6PD HACL1 HARS2 HAT1 HAUS1 HAUS3 HAUS5 HBS1L HDAC11 HDAC7 HDAC8 HEATR6 HELB HEXIM2 HFE HGSNAT HIC2 HIVEP3 HM13 HMBS HMGB1 HMGN1 HNRNPA1 HNRNPA2B1 HNRNPC HNRNPLL HOMER3 HP1BP3 HPN HSBP1L1 HYAL2 HYLS1 IDS IDUA IFT122 IFT140 IFT38 IFT56 IGF1 IKZF2 IL10RA IL11RA IL13RA1 IL17RC IL17RE IL18BP IL31RA ILK IMPDH1 ING3 INO80C INO80E INPP4A INPP4B INPP5F INPPL1 INTS12 INTU IP6K2 IQCC IQCH IRAK1 IRAK4 IRF3 ISCU ITGB1BP1 ITGB2 ITPRIP JUP KALRN KANK2 KAT6B KCNAB2 KCNE3 KCTD13 KDM3A KHDRBS3 KIAA1958 KIF12 KIF9 KIFC3 KLC1 KLC2 KLHL13 KLHL5 KLHL7 KLK11 KLK2 KRI1 KRT15 KTN1 KXD1 L3MBTL4 LAMB1 LAMP2 LARP1B LASP1 LCP1 LDB1 LDHA LDHD LDLR LEPR LETMD1 LGALS3BP LHPP LIG4 LIMA1 LIMCH1 LIMS1 LIMS2 LMBR1L LMO3 LMO4 LMO7 LONRF1 LONRF3 LPAR2 LPGAT1 LRP8 LRRC14 LRRC23 LRRC27 LRRC28 LRRC37B LRRC49 LRRC57 LRRCC1 LSM5 LTN1 LUC7L3 LUZP1 LY6E LYRM9 LYSMD4 MACROD2 MAD2L1 MAFF MAFG MAGI2 MAN2C1 MAP2K3 MAP3K12 MAP3K13 MAP3K7 MAP3K7CL MAP3K8 MAP4 MAP4K2 MAP4K4 MAPKBP1 MAPT MAT2A MATR3 MAZ MBD3 MBD4 MBNL2 MBP MCF2L MCU ME3 MEAF6 MEGF10 MEIS1 METRNL METTL17 METTL3 MFAP3L MFF MFSD12 MFSD8 MICAL2 MICALL2 MICU3 MIPOL1 MITD1 MLF1 MLST8 MMAB MOB3C MOB4 MOCS1 MPND MPP1 MPP7 MPPED2 MPST MPV17 MRPL4 MRPL42 MRPL52 MRPL55 MRPS25 MS4A6A MTA1 MTA3 MTCL2 MTHFD2L MTHFR MTHFSD MTM1 MTMR1 MUC20 MXRA7 MYB MYD88 MYH10 MYL6 MYO1G MYO6 MYOF NAA16 NAA40 NAA50 NAA60 NAALAD2 NAB1 NABP1 NADSYN1 NAPA NARF NASP NAT9 NAV1 NAV2 NBEA NBPF11 NBPF15 NBPF20 NDRG2 NDRG4 NEDD4 NEIL2 NEK10 NEK3 NEK8 NFIC NFIX NFYC NIF3L1 NISCH NLRC5 NMRAL1 NMRK1 NOD1 NOL8 NPEPPS NPHP1 NPIPB4 NPRL3 NQO2 NR2C2 NR2F2 NR4A2 NR4A3 NRCAM NREP NRG1 NRG4 NRP1 NRXN1 NSD1 NSG1 NSMF NT5C NTNG2 NTPCR NUDT16L1 NUDT18 NUDT5 NUP62 NXPE3 OBSL1 OCIAD1 ODC1 ODF2L OGFR OGG1 ORMDL1 OS9 OSGEP OTUB1 P2RX1 PAAF1 PABPN1 PACS1 PACSIN2 PAK3 PALLD PAPLN PAQR4 PARP8 PAX9 PCBP4 PCGF2 PCSK7 PCYOX1L PDCD5 PDE4D PDE4DIP PDE9A PDLIM2 PDZD4 PDZRN3 PEG10 PELP1 PEX11A PEX16 PFKM PFKP PFN2 PGAP3 PGS1 PHACTR1 PHACTR4 PHB2 PHLDB1 PHLDB2 PHYHD1 PHYKPL PI15 PI4KA PIAS3 PIGC PIGG PIGH PIGQ PIGS PIGV PIGX PIK3C3 PIP5K1A PIP5K1C PISD PKIB PLA2G4F PLA2G6 PLAGL1 PLCE1 PLCL2 PLEKHA1 PLEKHA7 PLEKHG4 PLEKHM1 PLOD2 PLP1 PLXDC1 PLXNC1 PMF1 PML PMS1 PNKD PNPO PNRC1 POC1B POFUT3 POLI POLK POLL POLM POLR2G POLR2J3 POLR2M POMT1 PON2 POR POU6F1 PPARD PPCDC PPIL2 PPM1L PPM1M PPP2R3A PPRC1 PRDM8 PRELID2 PREPL PRKAR1B PRKCZ PRKD2 PRMT2 PRMT5 PROM2 PROS1 PRPF39 PRPF40B PRPSAP2 PRR13 PRRT3 PSD3 PSIP1 PSMA6 PSMC5 PSMD9 PSME1 PSMG4 PSTK PTAFR PTBP2 PTCD2 PTK2 PTK2B PTK7 PTP4A2 PTPN3 PTPN6 PTPRB PTPRD PTPRT PTPRZ1 PTRH2 PYCR1 QKI QTRT1 R3HDM4 RAB11FIP1 RAB3GAP1 RAB3IP RAB7A RABEP2 RABGAP1 RABGGTA RAD21 RAD23A RALGDS RANBP10 RANBP3 RANGAP1 RAP1A RAP1B RAP1GAP RAPGEF5 RAPGEF6 RAPGEFL1 RAPH1 RARB RARG RASAL2 RASEF RASGEF1B RASSF1 RASSF7 RBBP8 RBCK1 RBM23 RBM42 RBM47 RBM48 RBM5 RBMX RBPJ RBPMS RC3H2 RCAN1 RCHY1 RDH13 RDX REC8 RECQL5 RELA REPS1 REPS2 RER1 REV1 RFC5 RFPL2 RGS12 RGS4 RHBDF1 RHOBTB1 RHOC RHOD RHOT1 RHOT2 RIC8B RIMS1 RIMS2 RMDN2 RNF166 RNF167 RNF44 RNPC3 RNPS1 ROGDI RPA2 RPGR RPL10 RPL29 RPL30 RPL31 RPL36 RPS15 RPS20 RPS3A RPS5 RPS9 RRP8 RSU1 RTN2 RTN4 RUFY2 RUNX1T1 RUVBL2 S100A13 S1PR3 SACM1L SAFB2 SALL3 SAMD13 SAR1B SARNP SCFD1 SCYL1 SEC13 SEC14L2 SEC22C SEC31A SEC31B SEC62 SELE SEMA4G SENP8 SERHL2 SERINC2 SERPINA1 SERPINH1 SETD4 SETD5 SEZ6 SGCE SGK1 SGSM2 SH3BP2 SH3YL1 SHROOM1 SIDT2 SIN3A SIN3B SIPA1 SIRT1 SIRT5 SKIL SKP2 SLC12A4 SLC14A1 SLC15A4 SLC16A3 SLC16A4 SLC16A5 SLC16A7 SLC1A2 SLC1A4 SLC25A14 SLC25A23 SLC25A25 SLC25A26 SLC25A29 SLC25A37 SLC25A46 SLC26A11 SLC26A4 SLC26A5 SLC27A1 SLC27A2 SLC27A5 SLC29A1 SLC29A2 SLC2A11 SLC2A8 SLC30A6 SLC35A1 SLC35F6 SLC36A4 SLC37A2 SLC38A6 SLC38A9 SLC39A1 SLC39A11 SLC39A13 SLC39A3 SLC3A2 SLC43A1 SLC43A2 SLC44A1 SLC6A8 SLC7A2 SLC9B2 SLCO2B1 SLFN13 SLMAP SMAD9 SMARCA2 SMARCC2 SMARCD3 SMC4 SMIM8 SMN1 SMPD4 SMUG1 SNAPC5 SNF8 SNPH SNRNP70 SNTB1 SNX19 SNX3 SNX5 SOCS2 SORBS1 SORBS2 SP140L SPAG1 SPATA6L SPATS2L SPEG SPHK2 SPOCK3 SPSB2 SREBF1 SRRT SRSF1 SRSF11 SRSF5 SRSF6 SRSF7 SS18 SSH2 SSR2 ST3GAL3 ST3GAL4 ST3GAL6 ST7L STAG1 STAMBP STAT5A STAU2 STEAP2 STIL STK33 STK38L STRADA STX5 STXBP6 SUGP1 SUGP2 SUN1 SUOX SUPT20H SVEP1 SVIL SYK SYMPK SYNE1 SYNE2 SYNGR1 SYNGR2 SYNPO2 SYT16 SYT17 SYTL2 SYTL4 SYVN1 TACC2 TADA2B TAF1C TAMM41 TARBP2 TBC1D15 TBC1D25 TBC1D32 TBC1D7 TBC1D8B TCAIM TCEA1 TCEAL4 TCF21 TCF7 TCF7L2 TCIRG1 TCP1 TCP11L1 TDRD7 TDRKH TDRP TEAD2 TEFM TFDP2 TGIF1 THAP6 THOP1 THRA THSD1 THTPA TIMM17B TIMM23B TIMMDC1 TIRAP TJP2 TM2D1 TM2D3 TM4SF1 TM9SF1 TMBIM4 TMBIM6 TMC5 TMC6 TMCO6 TMEM106A TMEM107 TMEM144 TMEM150A TMEM161B TMEM175 TMEM177 TMEM205 TMEM218 TMEM229B TMEM234 TMEM237 TMEM25 TMEM26 TMEM53 TMEM8B TMEM9 TMT1A TMUB2 TMX2 TNC TNFAIP8 TNFSF13 TNFSF4 TOLLIP TOMM40 TOMM5 TOP3A TOP6BL TP53I3 TPM4 TPRA1 TRA2A TRADD TRAP1 TRAPPC2L TRERF1 TRIM13 TRIM16 TRIM69 TRIP10 TRIP12 TRIQK TRMT10B TRMT13 TRNT1 TRO TRPM4 TRPM6 TSC22D3 TSEN2 TSLIG3C TSPAN14 TSPAN3 TSPAN31 TTC14 TTC3 TTC31 TTC39C TTLL11 TTLL3 TTLL7 TTN TUBB6 TUBGCP2 TXNL4A TXNRD2 TYMP TYW3 UAP1L1 UBA52 UBAP1 UBAP2 UBAP2L UBE2D3 UBE2D4 UBE2G2 UBE2J2 UBE2N UBE3B UBE3D UBXN11 UGP2 ULK3 UNC119 UNK UNKL UQCRB URGCP USP10 USP28 USP3 USP31 USP45 USP48 USP54 UTP23 UTY VAMP7 VASH2 VEZT VPS28 VPS29 VPS35 VPS54 VPS8 VPS9D1 VRK3 VWA5A VWDE WDR33 WDR4 WDR41 WDR5 WDR6 WDR90 WNK1 WNT2B WNT5B WRAP73 XAF1 XIAP XRRA1 YAF2 YIF1B YIPF1 YPEL3 YPEL5 YWHAE YWHAH YY1AP1 ZBTB25 ZC3HC1 ZCCHC9 ZDHHC24 ZDHHC4 ZEB1 ZFP1 ZFP2 ZFP90 ZFPL1 ZFYVE21 ZMIZ1 ZMYND8 ZNF133 ZNF154 ZNF160 ZNF169 ZNF180 ZNF195 ZNF208 ZNF211 ZNF226 ZNF233 ZNF239 ZNF266 ZNF275 ZNF276 ZNF280D ZNF300 ZNF302 ZNF334 ZNF337 ZNF345 ZNF395 ZNF398 ZNF417 ZNF423 ZNF438 ZNF473 ZNF521 ZNF527 ZNF532 ZNF546 ZNF559 ZNF567 ZNF571 ZNF584 ZNF585A ZNF587 ZNF594 ZNF596 ZNF606 ZNF619 ZNF638 ZNF644 ZNF655 ZNF667 ZNF671 ZNF691 ZNF692 ZNF7 ZNF700 ZNF706 ZNF707 ZNF711 ZNF738 ZNF76 ZNF765 ZNF772 ZNF773 ZNF774 ZNF83 ZNF839 ZNF846 ZNF880 ZSCAN31 ZSWIM7
Column: 41698_2025_817_MOESM3_ESM.xlsx-White_low-grade_tumor_vs_TAN-symbol

Genes (286): ABCA10 ABCC3 ABCD4 ABI2 ABLIM3 ACOT8 ACSF2 ADAMTSL1 ANKS3 APEH APOL3 ARAP2 ARHGAP30 ARMCX6 ARSA ATP6V0A2 ATP6V0B ATP6V0D1 ATP6V0E2 ATXN2L B9D1 BAIAP3 BCAR3 BCAT1 BCS1L BLCAP BNIPL C19orf12 CACNA1C CAMK4 CAPS2 CARD14 CARF CATSPERG CCDC112 CD44 CDC14B CEACAM1 CHL1 CLCN5 CLEC16A CLIP3 CMC2 CNOT8 CNTNAP3 COL13A1 COPE CPNE2 CRCP CRISP3 CYP4F11 DLG1 DLG4 DMKN DNAH14 DNAJB6 DTNB DYRK3 DYSF EBF4 EGFLAM EIF6 EPB41L3 ERAP2 ESR1 ESRRG ETFA EVI5 EVI5L FGFR2 FGFR3 FHOD3 FKBP8 FMNL3 FTO G3BP1 GAS7 GATAD2A GK GNB2 GTF2H2C H6PD HAUS2 HAUS3 HFE HHAT HIGD1A HMBS HMGA1 HMGN1 HSD11B1 HSD17B6 HSPBP1 IFT122 IMPDH1 INO80C IP6K2 IPO11 IPO5 IQGAP2 IQSEC2 IRAK4 ITGAL KANSL3 KATNAL2 KCNAB1 KCNAB2 KCNH2 KCTD10 KLF7 LDB3 LGALS3BP LMBR1L LPXN LRP8 LTF LUC7L LYRM1 LYSMD3 MAK MBTD1 MDM2 MEIS2 METRN METTL23 MFF MFSD6 MGST2 MLF1 MPHOSPH9 MRC2 MSH6 MT1X MTMR12 MTRF1 MYD88 NAE1 NAPA NCALD NDRG2 NDRG4 NEB NHS NKIRAS2 NMNAT3 NMRK1 NPAS2 NPIPB4 NSFL1C NSG1 OCIAD1 OGG1 P2RX4 P4HA2 PACRGL PAK3 PCGF3 PCMT1 PDE9A PDLIM2 PDLIM7 PFDN5 PGAP2 PGRMC2 PHLDB1 PHTF1 PHYKPL PIEZO2 PKIB PML PNPO POMGNT1 POMT1 PPA2 PPP2R1B PREPL PRKACB PRR13 PTGER3 PTK2 RAB8B RABL2B RAD51D RASSF8 RCAN2 RGPD8 RHOD RHOH RNF38 RPGRIP1L RUNX1T1 RUSC1 SAMD13 SAP30BP SCML1 SCOC SDHAF2 SDHD SEC22C SEC62 SERPINB11 SERPING1 SHROOM1 SIN3A SIPA1 SIRAL2 SLC25A23 SLC25A45 SLC27A1 SLC35D4 SLC4A3 SLFN12 SLITRK4 SLTM SMARCA2 SMS SNCA SORBS2 SPAG9 SPATS2L SPOCK3 SREBF1 SS18 ST8SIA1 STAU2 STK33 SYTL4 TAB3 TACC2 TANK TARDBP TBCB TCF7L2 TFEC THAP6 THNSL2 TIMM23B TM9SF1 TMC5 TMEM126B TMEM218 TMEM51 TMX2 TOM1L1 TOX4 TRAPPC2L TRERF1 TRO TRPC4 TRPM6 TRPS1 TRPV1 TTC7B TTLL3 TUB TUBD1 TXNRD2 UCK1 UGP2 ULK3 USP28 UTP23 WDR48 WIZ WSB1 ZBTB4 ZC3H12C ZC3H14 ZCCHC9 ZDHHC16 ZHX3 ZKSCAN3 ZNF112 ZNF133 ZNF254 ZNF329 ZNF331 ZNF346 ZNF35 ZNF385A ZNF415 ZNF419 ZNF532 ZNF573 ZNF678 ZSCAN2
Column: 41698_2025_817_MOESM3_ESM.xlsx-Tumor_high-grade_Black_vs_Whit-symbol

Genes (188): ABCA10 ABCC4 ABCD3 ABI2 ACAA1 ADPGK AGBL3 AHI1 ANKRD65 APOL4 ARB2A ARHGAP8 ATG4B ATP6V0D1 ATP6V1C2 ATXN3 BACE1 BANF1 BCS1L BTN2A2 C3orf18 CACTIN CAMK2B CAPS2 CAST CATSPERG CBLC CCDC14 CD44 CDK20 CDK5RAP1 CDK7 CEP57L1 CERS5 CGREF1 CHCHD7 CHP1 CIITA CINP CMC2 CNIH1 CNOT8 COG6 COL13A1 COPE COX5A CSAD CYB561D1 CYFIP2 CYTH1 DDX60L DMKN ELP5 ENOSF1 ERMARD EXOG FAM107B FAM149A FAM177A1 FAM47E FKBP7 FOXP2 FRMD3 GAS7 GK GLYCTK GPHN GSN HACL1 HAX1 HBS1L HYLS1 IFNGR2 IKZF2 IL7 IMPDH1 INTS9 IRF3 ITGAL KLHL7 LCP1 LPP LRRCC1 LY6E MAP3K7CL MAPKBP1 MFAP3L MICU1 MIPOL1 MPHOSPH9 MRPL36 MRPL48 MYD88 NAT1 NAV1 NBPF10 NCALD NDUFS5 NEK3 NEK9 NRXN1 NSRP1 NTNG1 NTRK3 OCLN PAK6 PCMTD1 PGAP2 PGS1 PLA2G4C PLCXD1 PLEKHA5 POP4 PPARG PPFIA2 PPM1L PPOX PRDM8 PRKG2 PSMG4 PTAFR PTGS1 PTPRD RAB1A RAB34 RDH11 RFC2 RGS4 RNF40 RPS9 RSU1 RUNX1T1 RWDD4 SAFB SCFD1 SDHAF2 SDHD SERHL2 SERPINA1 SLC25A17 SLC27A5 SLC35A3 SLC35F2 SLC38A1 SMARCE1 SNAP91 SNRPD2 SNX3 SOX5 SS18 STEAP2 STX5 SUN1 SYT16 TCEAL4 TDRP TEX264 TGM2 TMCO6 TMEM135 TMEM229B TNC TNIP1 TOMM40 TRMT11 TSLIG3C TSPAN31 TUBD1 TYW3 UBAP1 UBE2D3 UBE2F UBE2I ULK3 VEGFA XRCC4 YWHAH ZBTB17 ZFP1 ZNF17 ZNF292 ZNF419 ZNF480 ZNF706 ZNF772 ZRANB3 ZSCAN31 ZSWIM7
Column: 41698_2025_817_MOESM3_ESM.xlsx-Tumor_low-grade_Black_vs_White-symbol

Genes (319): ABCA10 ABCD4 ABI3BP ABL2 ACAD9 ACP2 ADAMTSL4 ADHFE1 AGL AIFM1 AMZ2 ANKRD36 APBB3 ARCN1 ARMCX6 ASAP1 ASPG ATF7 ATL2 ATP6V0A1 ATP6V0D1 ATP6V0E2 ATXN2L ATXN3 AURKAIP1 B9D1 BBS9 BCL2L11 BCS1L BFAR BLOC1S6 BNIP3L BRD8 BRF2 BRPF3 BTN2A2 C1orf159 CACNA1C CACNA1G CALU CARD8 CARF CAST CCDC125 CCDC14 CCNJ CDIPT CDPF1 CEP57 CERS5 CGREF1 CHP1 CLEC2D CLHC1 CNKSR2 CNOT8 CNTN4 COBLL1 COPE COPS7B CORO1B CPNE1 CPSF7 CRISP3 CSPP1 CTNND1 CTSA CYB561D1 CYP3A5 DAGLB DCAF8 DCTD DEF8 DHRS4 DIO2 DMKN DNAH14 DOCK9 DPH2 DRC8 DTNA DUS4L DUSP14 EBPL EEF1D EIF1AD ELOF1 ELP3 EML2 EMP3 EPB41L2 EPS15L1 EPS8L1 ERC1 ESR1 ETFA ETV1 EXOG EZH2 FAM114A2 FAM153A FBP1 FBXO4 GABARAP GABARAPL1 GANAB GCOM1 GEMIN6 GGT1 GK GLB1 GLT8D2 GNB2 GOSR1 GPATCH8 GPR63 GRIN1 GTPBP3 GULP1 HHAT HM13 HSD17B6 ICA1L IDUA IFI44L IKZF2 IL16 IL1R1 IRF3 ISOC2 ITGB1BP1 KCNC4 KDM5C KLHDC4 KLHL7 KLK11 LAMTOR5 LDHA LRRC49 LYSMD3 LYST LZTS3 MAP3K13 MAP7D1 MAPDA MAPKBP1 MCU MDM2 MEAF6 MEF2C METTL17 METTL8 MFSD11 MIPOL1 MLF1 MOCS1 MOCS2 MOGS MOK MPHOSPH9 MPST MRPL34 MRPL36 MRPL43 MRPS28 MTSS1 MYBPC1 NAA16 NAE1 NBPF10 NBPF20 NCALD NDRG4 NDST1 NECAB1 NEK3 NFASC NFATC1 NHS NIPA2 NLGN3 NMRAL1 NMRK1 NOL8 NPHP1 NPIPB4 NR1H2 NXT2 OSMR PABPC1L PACRGL PARP8 PCBP4 PCCB PCMTD1 PDLIM2 PDZD4 PHB2 PHLDB1 PIGT PISD PLB1 PLD3 PMM2 PNPO POFUT3 PSMA6 PSMG4 PSTK PTAFR PTGS1 PTK2 PTP4A2 PTPRB RABGGTA RABL2B RAD51D RAP1B RAP2C RBBP4 RCHY1 RDH11 RFPL2 RHOC RIMS1 RNF138 RPE RPGRIP1L RPS6KA3 RREB1 RWDD4 SCNN1A SDHC SDK1 SEC22C SEC31A SEMA6D SERPINA1 SF1 SH2B1 SH3YL1 SIDT2 SLAIN1 SLC14A1 SLC25A25 SLC29A1 SLC35A3 SLC35F2 SLC38A6 SLC43A1 SLC7A2 SMARCE1 SNCAIP SNF8 SNTB1 SORL1 SPAG1 SPATA7 SPDL1 SPHK2 SRRT SS18 ST3GAL5 STX16 SULT1A1 TARBP2 TDP1 TDRD3 TIMM23B TIMMDC1 TM2D2 TMEM135 TMEM177 TMEM25 TNIP1 TPD52 TRDMT1 TRERF1 TRIM69 TRIT1 TTC23 TTLL3 TTN TUBA1C UBE2E3 UBE2J2 UBE3B UBXN11 UGP2 UIMC1 ULK1 ULK3 VWDE WDR20 WDR31 WDR6 XIAP YIPF5 ZBTB38 ZFP1 ZHX3 ZMIZ2 ZNF133 ZNF138 ZNF232 ZNF266 ZNF331 ZNF383 ZNF468 ZNF514 ZNF540 ZNF576 ZNF611 ZNF646 ZNF692 ZNF774 ZNF783 ZNF791 ZNF839
Column: 41698_2025_817_MOESM3_ESM.xlsx-TAN_high-grade_Black_vs_White-symbol

Genes (229): ABCA10 ABCC4 ACAD9 AGAP3 AGTRAP AHI1 AKAP5 AKAP8L APPBP2 ARFGAP2 ASXL3 ATF7IP2 ATG4B ATG9A ATXN3 AURKAIP1 B3GAT3 BANF1 BBS1 BLOC1S6 C12orf76 C1orf159 C2orf76 CAAP1 CACNA1C CADM1 CALCOCO2 CAMK2B CAP2 CAPS2 CAST CCDC169 CCT5 CD44 CEACAM1 CEP57 CEP57L1 CGREF1 CHN1 CLDND1 CLEC2D CMC2 COPS7A CSAD CSDE1 CYP3A5 DAB2IP DCUN1D5 DDX60L DNAJC18 ELN ELP5 ELP6 EMP1 EXOG EYA1 FARP2 FHL1 FOSB FOXP2 FRA10AC1 FUZ GCOM1 GORASP2 GPATCH2L GPR161 GPR18 GRAMD1C GRB2 GREB1L GYG1 HBS1L HCFC1R1 HDAC7 HEPH HHAT HSPBP1 IER2 IFI27 IFITM1 IKZF2 IKZF4 IL31RA IMPDH1 IRF3 IRF7 ITGAL KCNAB1 KCNJ13 KCTD10 KCTD15 KLHL8 KRT15 LGALS3BP LMCD1 LMO3 LPP LRRC28 LRRC49 LY6E MAP3K2 MBD4 MCCC1 MDH1 METRN MICALL2 MIPOL1 MPHOSPH9 MS4A6A MT1G MYO1G NAE1 NARF NBPF10 NCALD NCSTN NDRG1 NDUFS5 NEK3 NF2 NFATC4 NRP2 NSMF NTRK3 NUP43 NUP85 OSBPL3 OSBPL6 OTUB1 PACRGL PAK6 PCBP4 PCMTD1 PDCD5 PDE4DIP PDLIM3 PGAP3 PLEKHM1 PMF1 PNPO POFUT3 PPARD PPARG PPFIA2 PRMT2 PRPF40B PSME3 PSMG4 PTK2 RAD23A RANBP1 RANBP17 RASAL2 RASSF1 RBM23 RBM42 RFX2 RPGRIP1L RPS6KB1 RPS9 RRP8 RUNX1T1 SAT2 SDHD SERHL2 SERPINA1 SGCE SIN3B SIRAL2 SIRT5 SKP1 SLC25A35 SLC35D4 SLC3A2 SLC44A1 SLC4A3 SLITRK5 SMARCA2 SMARCC2 SMIM8 SNAP91 SORBS3 SRSF7 SS18 SSR2 ST3GAL3 STAG3 TAMM41 TARBP2 TATDN1 TATDN3 TGIF1 THEMIS2 TIMMDC1 TK2 TMEM106C TMEM116 TNC TNFSF13 TPK1 TRDMT1 TRIT1 TSGA10 TTC23 TTC6 TTN TUBA1C UBE2F UBE2I UBE2N ULK3 UPK3A USP10 USP46 UXS1 VCAM1 VPS35 VWDE WIPF1 XRCC4 XRRA1 YWHAE ZNF17 ZNF180 ZNF19 ZNF548 ZNF619 ZNF69 ZNF786
Column: 41698_2025_817_MOESM3_ESM.xlsx-TAN_low-grade_Black_vs_White-symbol

Genes (270): ABAT ABCA2 ABO ABRACL ACKR1 ADAM32 ADAMTS4 ADAMTS5 ADGRD1 ADGRL1 ADPRH AKR1C1 AMACR AMPD3 ANGPT1 ANKRD18B ANO9 AOAH ARHGAP39 ARHGDIB ASPG ATN1 ATRNL1 BHLHA15 BIRC3 BMP8A BNIPL C6orf52 CA13 CACNB4 CADM1 CAMK2B CAMK2N1 CAPN15 CBX4 CCDC183 CD177 CD200 CD48 CECR2 CES1 CGREF1 CHRDL1 CHRM3 CKB CLU COCH COL17A1 COL22A1 COL26A1 COL9A2 CORO1A CPA3 CRISP3 CRISPLD1 CSF2RB CTSS CXCL10 CXCR4 CYP4F8 DBNDD1 DES DNER DPT DPYS EEF1A2 EGR1 ELAPOR2 ELFN2 EME2 EML6 ENPEP EPHA6 EPHA7 EPN1 EPS8L1 ERAP2 ERG FABP5 FAS FAT3 FBXL8 FCGR3A FGF10 FGF7 FHDC1 FMO2 FOSB FOXF1 FXYD6 FYB1 GABRG3 GAMT GCSAML GEM GIMAP7 GNMT GP2 GPRC5A GPRIN2 GPX7 GRIN1 GUCY1B1 H1-5 H2AJ HAVCR2 HBB HCK HEXA HLA-A HLA-DMB HLA-DRA HLA-F HMG20B HMGCS2 HSD11B1 ICAM1 ID1 IER3 IKZF3 IL10RA IL7 IQCN IQSEC2 ITGAL ITGAM JAKMIP3 KCNH8 KCNK3 KCNN2 KIF26B KIFC2 KIT KL KLF10 KLK11 KRT7 LAMC2 LAMP3 LBH LCK LDHD LMTK1 LRRC45 LTBP1 LUZP2 MAF MCTP1 MEIS3 MLYCD MON1B MRPL41 MS4A8 MTG1 MYO1G NALF1 NDNF NECTIN3 NFATC1 NME2 NOL3 NOMO3 NOXA1 NR4A2 NR4A3 NRG4 NRK NRSN2 OPRK1 PAGE4 PAK1IP1 PANK1 PCDH17 PCDHB13 PCDHGB2 PDE10A PDE9A PDZK1IP1 PEG10 PERCC1 PEX6 PIEZO1 PIGZ PLA1A PLAAT4 PLAUR PLEK PLEKHS1 PLP1 PLTP POTEF POTEI PPDPF PPFIA3 PRAG1 PRKCB PRKG2 PROB1 PRR12 PTGDS PTPRC PTPRT PYCR1 RABAC1 RASD2 REEP6 REX1BD REXO2 RFPL2 RGS11 RGS2 S100A4 S100A9 S100P S1PR2 SCAF1 SCAND1 SCUBE2 SDK2 SEMA3B SEMA3E SEMA3G SERPINA1 SERPINB5 SERPINE2 SFRP2 SHANK3 SHISA9 SLC16A8 SLC18A2 SLC25A18 SLC35F1 SMOC1 SPHK2 SPOCK2 SPRY4 SPTBN4 STAC STXBP5L SULT1C2 SV2B SYTL1 TDRD1 TGM2 TGM4 THBS2 THBS4 THNSL2 TMEM176B TMEM178A TMEM184A TMEM26 TMEM35A TMPRSS2 TMSB15A TNFAIP2 TNIK TPM2 TRAF1 TRIM2 UBXN10 ULK1 UPK3A VCAM1 VSTM2L WDFY4 WDR18 ZC3H12A ZNF276 ZNF662
Column: 41698_2025_817_MOESM4_ESM.xlsx-Tumor_high-grade_Black_vs_Whit-Ens

Genes (279): ABAT ABCA2 ABO ABRACL ACKR1 ADAM32 ADAMTS4 ADAMTS5 ADGRD1 ADGRL1 ADPRH AKR1C1 AMACR AMPD3 ANGPT1 ANKRD18B ANO9 AOAH ARHGAP39 ARHGDIB ASPG ATN1 ATRNL1 BHLHA15 BIRC3 BMP8A BNIPL C6orf52 CA13 CACNB4 CADM1 CAMK2B CAMK2N1 CAPN15 CBX4 CCDC183 CD177 CD200 CD48 CECR2 CES1 CGREF1 CHRDL1 CHRM3 CKB CLU COCH COL17A1 COL22A1 COL26A1 COL9A2 CORO1A CPA3 CRISP3 CRISPLD1 CSF2RB CTSS CXCL10 CXCR4 CYP4F8 DBNDD1 DES DNER DPT DPYS EEF1A2 EGR1 ELAPOR2 ELFN2 EME2 EML6 ENPEP EPHA6 EPHA7 EPN1 EPS8L1 ERAP2 ERG FABP5 FAS FAT3 FBXL8 FCGR3A FGF10 FGF7 FHDC1 FMO2 FOSB FOXF1 FXYD6 FYB1 GABRG3 GAMT GCSAML GEM GIMAP7 GNMT GP2 GPRC5A GPRIN2 GPX7 GRIN1 GUCY1B1 H1-5 H2AJ HAVCR2 HBB HCK HEXA HLA-A HLA-DMB HLA-DRA HLA-F HMG20B HMGCS2 HSD11B1 ICAM1 ID1 IER3 IKZF3 IL10RA IL7 IQCN IQSEC2 ITGAL ITGAM JAKMIP3 KCNH8 KCNK3 KCNN2 KIF26B KIFC2 KIT KL KLF10 KLK11 KRT7 LAMC2 LAMP3 LBH LCK LDHD LMTK1 LRRC45 LTBP1 LUZP2 MAF MCTP1 MEIS3 MLYCD MON1B MRPL41 MS4A8 MT-ATP8 MT-CYB MT-ND1 MT-ND2 MT-ND3 MT-ND4 MT-ND4L MT-ND5 MT-ND6 MTG1 MYO1G NALF1 NDNF NECTIN3 NFATC1 NME2 NOL3 NOMO3 NOXA1 NR4A2 NR4A3 NRG4 NRK NRSN2 OPRK1 PAGE4 PAK1IP1 PANK1 PCDH17 PCDHB13 PCDHGB2 PDE10A PDE9A PDZK1IP1 PEG10 PERCC1 PEX6 PIEZO1 PIGZ PLA1A PLAAT4 PLAUR PLEK PLEKHS1 PLP1 PLTP POTEF POTEI PPDPF PPFIA3 PRAG1 PRKCB PRKG2 PROB1 PRR12 PTGDS PTPRC PTPRT PYCR1 RABAC1 RASD2 REEP6 REX1BD REXO2 RFPL2 RGS11 RGS2 S100A4 S100A9 S100P S1PR2 SCAF1 SCAND1 SCUBE2 SDK2 SEMA3B SEMA3E SEMA3G SERPINA1 SERPINB5 SERPINE2 SFRP2 SHANK3 SHISA9 SLC16A8 SLC18A2 SLC25A18 SLC35F1 SMOC1 SPHK2 SPOCK2 SPRY4 SPTBN4 STAC STXBP5L SULT1C2 SV2B SYTL1 TDRD1 TGM2 TGM4 THBS2 THBS4 THNSL2 TMEM176B TMEM178A TMEM184A TMEM26 TMEM35A TMPRSS2 TMSB15A TNFAIP2 TNIK TPM2 TRAF1 TRIM2 UBXN10 ULK1 UPK3A VCAM1 VSTM2L WDFY4 WDR18 ZC3H12A ZNF276 ZNF662
Column: 41698_2025_817_MOESM4_ESM.xlsx-Tumor_high-grade_Black_vs_Whit-Symbol

Genes (70): ABCC11 ANKRD18B APELA APOL4 BRINP3 CCDC60 CCDC68 CCK CD38 CFAP69 CHST9 CIB2 COL1A1 CXCL10 CYP4B1 CYP4F8 DEFB132 DNER DPYS DSC3 DUOXA1 EPHA5 FHDC1 FLG FOXP2 GGT6 GP2 GPR158 GPRC5A H3-7 HBA1 HBB HMGCS2 HPGD IL5RA JAK3 KIF1A KRT15 KRT5 MME MRAP2 MSMB NCAM2 NEFH NRG4 NRXN1 P3H2 PEG10 PLP1 POF1B PRDM8 PTPRZ1 RNF128 SACK1B SCNN1G SEMA3D SERPINA1 SERPINB5 SLC2A5 SLC35F1 SLITRK4 SMIM31 SOWAHA SPTSSB SYT16 TCEAL2 TGM4 THBS2 TP63 UPK3A
Column: 41698_2025_817_MOESM4_ESM.xlsx-Tumor_low-grade_Black_vs_White-Ens; 41698_2025_817_MOESM4_ESM.xlsx-Tumor_low-grade_Black_vs_White-Symbol

Paper: PMC11779911 (part 2 of 3)
